Source: Rummagene, which extracts columns of genes from supplementary tables. Genes are given as human symbols even where the study used another organism, and not in the table's order.

Genes (8): S100A10 CD36 GTPBP1 TMEM11 GP9 GP5 GP2 GP6
Column: antibiotics-10-00867.nxml--Participant_ID
Caption: each practice, participated in a semi-structured interview. Demographic details of participants are summarised in **Table 1**  Demographics of GPs and practice managers (PM) participated in the focus groups and interviewsGP1GP2GP3GP4GP5GP6GP7GP8GP9GP10GP11PM1PM2PM3

Paper: PMC8300821
